Paper: PMC5533715
Gene lists read by software from the paper's tables and supplementary files (Rummagene). Names were converted to human gene symbols, whatever the organism studied; row order is not kept.

Column: 41598_2017_6342_MOESM7_ESM.xls-Sheet1-Unnamed_3
Caption: protein-coding genes led to identification of 23 genomically co-located DE protein-coding genes (Supplementary Table **S6**)  Supplementary Table S6
Genes (22): CCDC107, CPEB2, DDX3X, DOCK1, DUSP22, GPATCH8, H1-0, MKLN1, MPST, PRKAB2, PRR14L, QKI, RBM42, RPL30, SIK1, SLC38A2, TCF12, TRIB1, USP46, VAV3, XXYLT1, ZBTB48
